Paper: PMC3042418
Source: Rummagene, which extracts columns of genes from supplementary tables. Genes are given as human symbols even where the study used another organism, and not in the table's order.

Column: 1471-2407-11-45.nxml--Gene
Caption: Single stranded cDNA was synthesized from **1**  Primer sequences used for real-time PCRTBPEpCAMTCF7L2SFRP1ITF-2CCND1MYC
Genes (6): CCND1, MYC, SFRP1, TBP, TCF4, TCF7L2
